Source: Rummagene, which extracts columns of genes from supplementary tables. Genes are given as human symbols even where the study used another organism, and not in the table's order.

Genes (257): ALMS1 H2BC5 NEDD8 RNF40 PTGES3 ACAT1 GRIPAP1 PSMD1 CBR1 PGP PCNA IRF2BP2 GSTK1 LDHA EHHADH YAP1 RPS8 NFKB2 STIP1 CFL1 NNMT HMGN2 ME2 S100A6 PSMA4 LDHB GMNN UBN2 PHYH DYNC1H1 PSMD12 PSMA6 ATP5PO DBI NAA50 TCOF1 RBM14 TMSB4X VCP LMNA PPM1G CTTN QSER1 SMNDC1 KDM6A HNRNPR PSMB7 MIF SON ENAH GOT2 HBD FSCN1 H2BC13 HMGCL EIF4A1 YWHAG EEF1A1 DORIP1 PKM H1-3 MAP3K7 GARS1 PGK1 VDAC2 PTPN11 KIAA0232 NFKB1 PRKDC SYNRG ANXA1 STMN1 TALDO1 EED SQOR SUMO2 H1-4 H2AZ2 NUCLEOLIN ATP5F1D EIF5A UBA52 PDLIM1 FLNC RBBP7 LRRC59 GAPDH HSP90AA1 LACTB2 MTHFD1 YWHAZ PAICS HSPA8 H1-2 MYC CCT4 FASN RBM26 CNN3 PSAT1 MVP ITGB1 RAI14 PHB2 ECI2 BRD8 PPIA ID1 MYH10 LMNB1 MEAF6 HNRNPM CCT6A HSPB1 ILK XRCC5 COPA EEA1 ZC3H4 RPS18 AGPS AKR1B1 HSPE1 NT5DC1 INTS4 PLIN3 DCPS DOCK7 TUBA1B SND1 NONO HNRNPA1 RNPS1 NUDT21 TCEA1 GSPT1 THUMPD1 YARS1 CLIC1 CUL4B SRSF11 LASP1 TPI1 RPS20 NPM1 TPM4 SF3A1 SGTA INF2 ARFGAP1 DDX24 ATP5F1A GNG5 RPL21 ETS1 EEF2 TKT PSMC6 TMSB10 CCT2 HSDL2 XRCC6 GPI ATP5F1B ACTB AHNAK NCOA2 MAP7D2 PSMB5 ANXA6 SOD2 MYH9 MED6 ARCN1 TLN1 KHDRBS3 PFN1 GLB1L2 VASP ATP5PD PCNP CROT NAE1 ENO1 PTMS NSFL1C CREBBP SCP2 HADHA KMT2D CLTA RPL35 ATRX HSPA4 NACA CYB5R3 ZFR YEATS4 S100A11 HNRNPK MAP1B HNRNPH1 DSTN MITF RAPH1 PDLIM2 RPS27A HSD17B4 EPRS1 HNRNPA2B1 HNRNPA3 RUVBL2 MRPL47 LANCL1 MDH2 TCP1 YBX1 LGALS1 PRDX1 H2BC4 TPR EEF1G RBBP4 CALM3 PTMA UQCRH ACOX1 ING4 ALDOA VDAC3 JPT2 ALYREF PGAM1 FABP5 NOP58 UBA6 TUBAL3 ASCC3 VIM DARS1 PICALM FOSL2 ANXA5 RACK1 EP300 DLD ANXA2 ZYX AASDHPPT FLNA NAP1L4 VDAC1 BLVRA SPTBN1 HNRNPD C12orf57 NASP
Column: ADVS-11-2401142-s001.docx-3-Gene_Name

Paper: PMC11423204
